Paper: PMC8584912
Gene lists read by software from the paper's tables and supplementary files (Rummagene). Names were converted to human gene symbols, whatever the organism studied; row order is not kept.

Column: materials-14-06259.nxml--Fabric; materials-14-06259.nxml--Samples
Caption: with a polygon side size of 0.8 mm is most suitable, as seen in **Table 6**  Values of drape coefficients of simulated samplesKdF1F2F3F4F5F6F7F8F9
Genes (7): ATP5PF, F2, F3, F5, F7, F8, F9
